Paper: PMC10799929
Source: Rummagene, which extracts columns of genes from supplementary tables. Genes are given as human symbols even where the study used another organism, and not in the table's order.

Column: 41598_2024_52204_MOESM4_ESM.xlsx-Supplmentary_Table_4-Unnamed_1
Genes (1609): BACH1, ZNF84, BHLHE22, ZNF541, ZNF835, ZNF787, MEF2D, THAP8, ZNF605, ZNF208, KLF8, ZNF418, AEBP1, POU2F2, ZNF28, SCAND3, ZNF182, ZNF621, ZNF765, FOXF2, ZNF534, ZNF143, CSRNP1, ZNF91, DUXA, NKRF, HOXC5, SCRT2, SIM2, HOXD9, TERF2, PKNOX2, SMAD3, ZFHX4, SETBP1, MSX1, FOXG1, MYCL, NRF1, ZNF280A, ZNF2, ETV6, ZNF407, KLF16, ZNF433, VSX2, ZSCAN4, CUX1, ZNF248, GCM2, ZNF79, IRX1, ZFP92, ZNF786, DMRT2, ZBED2, ZBTB24, ZBTB5, TSHZ3, FLI1, CDX4, GLI3, TCF12, ELF4, NFKB2, TCF4, ZNF48, CENPX, STAT3, THAP4, MNX1, MXD3, ZNF101, ZNF624, IRF2, ASCL5, NFIC, GTF2B, ZNF7, ZZZ3, RARA, HMX3, ZNF304, ZNF584, ZNF354A, HOXA11, ZNF438, ETV5, ZNF620, DMRTB1, SKOR1, RBPJ, SAFB2, NFATC2, CENPS, ZFP30, ZNF519, HOXD8, NR1H2, ZBTB2, SOX30, ZNF268, PURG, DMRTC2, ZNF804B, POU5F1, ZSCAN20, ZNF43, HOXA1, MGA, NR2C1, FOXS1, ZNF273, ZNF214, DMRT1, TCF24, POU6F1, OTX2, ZNF536, HBP1, ZBTB32, ZNF512, THAP1, ZNF714, ESRRB, ZNF33A, REL, ZNF222, MIXL1, CEBPG, BATF3, HNF4G, NHLH1, ZNF580, MSANTD3, L3MBTL1, POU6F2, GTF2IRD1, ZNF669, IRX4, FOXQ1, ZNF789, HOXC9, CREB3L1, ZNF12, HES4, SPIC, JRK, SCRT1, BRF2, MNT, ZNF396, HSF4, ZNF664, HOXB6, TTF1, PDX1, ZBTB21, ZNF416, ZBTB47, RFX2, KLF4, NR2F2, ZNF256, MAFA, ZBTB48, HMGN3, HEYL, PAX9, USF2, ZNF493, ZSCAN9, MTERF2, MAFF, PPARG, HIVEP1, GLI1, ZNF660, TAL1, ZNF736, PAX2, SKI, ZNF572, NHLH2, GLIS1, AHRR, TCF7L1, ZNF677, HMX1, YBX3, MEIS1, FOXP2, FAM170A, TCF3, ZNF841, ZNF267, TFAP2C, ZNF555, HOXB3, ZNF566, SPEN, SOX21, TLX2, ZNF428, CTCF, LEUTX, NFYB, ZNF888, ZNF354B, ZNF232, PPARD, ZBTB9, KLF11, HMG20B, SP7, ZNF410, ZSCAN30, CSRNP3, ZBTB6, SP5, SNAPC5, PAX6, ZNF30, WIZ, ZNF804A, NANOG, GTF2IRD2, SAFB, TCF7L2, ZNF155, ZNF800, ZNF692, ZNF559, FOXJ2, NFE2, HESX1, PITX2, GBX1, TEAD4, ZNF69, ZNF177, ZNF837, ZMAT1, NR4A2, ZNF300, ZBED6, RBCK1, ZBED3, MXD4, ONECUT2, ASCL1, CREB3L3, ELK3, PGR, ZNF679, ZNF341, ZNF138, EPAS1, PBX2, SALL4, CREB1, TSC22D1, KLF13, ZNF579, HIC1, AHDC1, ASH1L, ZNF688, FOXK2, ZNF665, ZNF514, MZF1, MEF2C, BCL11A, HOXA13, ZIC2, PRMT3, TGIF2LY, ZNF732, MYNN, ESX1, PRDM4, ZNF670, GTF2I, ZNF616, FOXR2, HIVEP2, ZNF490, ZNF93, ARID3C, ZKSCAN1, HOXD3, ZNF728, ZIM2, ZBTB46, ZNF791, TBX2, ONECUT1, ZNF518B, SNAPC2, MBNL2, ZNF793, MYF6, TFDP3, HOXB7, ZNF333, TP63, NR1I2, POU2F3, HMGA1, ATOH1, ZNF420, ZNF195, BARHL2, ZIK1, HOXB4, FOXE3, ANKZF1, KIN, HOXA10, SP2, FIGLA, HLF, EOMES, ZBTB3, ZNF717, NME2, NFATC3, ZNF227, NR4A1, ZNF740, MLXIP, VSX1, EVX2, ZMAT4, SP140, ZBTB17, EEA1, KCNIP3, ZSCAN32, SETDB2, STAT4, FEZF1, NOBOX, ZGLP1, ZNF266, ZNF655, ZNF146, LHX8, ZNF776, ZNF761, ZNF234, THYN1, ZNF398, HES3, KLF9, ZFP1, ZNF629, OVOL3, IKZF3, BHLHA15, ZNF799, ZNF25, MLXIPL, TIGD4, ELF2, ETS1, ZNF831, NFIL3, GTF2IRD2B, ZNF865, ZNF577, LHX1, FOXD4L1, ZKSCAN2, ZSCAN26, NANOGP8, PROP1, ELF5, ATMIN, PIN1, SREBF1, YY1, NEUROG2, PEG3, ZNF511, ZNF552, CASZ1, DLX1, ZNF814, ZNF652, TSHZ1, SOX4, ZNF443, ZNF516, MTF1, ZNF821, ZNF674, FOXA1, ASCL4, SALL1, PLAGL1, RORC, ADNP2, NR2C2, FOXD2, EVX1, HSFX1, NFXL1, RBAK, ESRRG, ZNF263, FOXB1, ZBTB16, ZNF544, JRKL, ZNF764, GATA1, ELK1, KCMF1, ZNF565, ZIM3, PRRX1, CLOCK, BMAL1, RXRG, ZNF700, ZNF257, ZNF627, ZBTB10, ZNF431, ZNF479, CXXC1, MSC, HES2, TCF20, HOXA4, SMAD4, GLIS2, ZNF260, PHOX2B, ZNF587, ZNF780B, ZNF729, ATF4, GRHL1, ZNF846, ZNF771, SOHLH2, ZNF746, ZNF449, VDR, CENPT, CEBPB, MYC, SHOX2, GBX2, ZSCAN12, ZNF780A, RFX8, ZNF419, PRDM2, ZNF343, ARID3A, USF3, ZNF573, ETV1, ZNF576, PAX5, ZNF507, GZF1, PLAGL2, ZNF468, ALX3, ZNF442, ZBTB34, ZFP82, TCF21, HOXD1, HOXA3, ZNF213, ZNF530, RAX, CRX, ZNF121, TBX5, HSFY1, ZNF721, GFI1B, ZNF189, ZFAT, ZUP1, SIX1, ZBED1, ZFP69, ZNF594, MYB, NEUROG3, SIX5, ZBTB45, TEAD3, ZNF597, ATF5, NR1H3, FOXI1, GSX1, ZNF529, PRDM1, FOXJ1, E2F4, ZNF136, AHCTF1, ZKSCAN3, PBX1, FOS, ZSCAN5C, IRF4, RORB, PHOX2A, ZHX1, ZNF790, TGIF2, ZBTB7A, GMEB1, ZNF426, SOHLH1, SPIB, ZNF532, ZFPM1, BHLHE41, MESP2, FOXN1, ZNF414, ZNF705B, ATOH8, FOXP3, TET1, ZNF33B, ZNF423, ZNF112, CHCHD3, ZEB1, CDX2, ASCL2, ZNF501, ZIC5, ZNF212, MEOX1, ZNF547, ZKSCAN8, ZNF37A, NPAS1, ZNF107, LHX6, SNAI1, THAP9, IKZF2, FOXD4, ZNF558, ZNF774, ZNF383, ZNF713, RXRA, ZNF23, DMRT3, SATB1, ETV2, ZKSCAN7, KLF12, ZBTB12, KDM2B, TBX6, DLX3, CC2D1A, ZNF211, LCORL, ZNF689, ZNF606, ETV7, MEF2A, E2F2, MITF, ZNF197, SP3, ZBTB8A, ZNF521, DMRTA1, MBD1, EHF, HLX, SOX2, ZNF491, ZNF730, FOXD4L3, E2F1, OSR1, ZNF215, SOX17, ZNF135, POU5F1B, ADNP, PAX4, ZNF773, NFE2L3, SNAPC4, ZNF561, ZNF302, ZNF467, ZKSCAN4, ZNF487, HES1, BAZ2B, ZNF471, ZSCAN10, ZNF497, POU4F3, RHOXF1, ZNF318, HOXA7, ZNF70, HAND2, ATF1, NACC2, TIGD7, NFYC, ZSCAN31, ONECUT3, PRDM5, ZNF385B, MEF2B, ZKSCAN5, ZNF747, ARID2, ZNF556, UBP1, ATF3, ZNF680, ZNF444, MSANTD4, ZNF132, KLF17, ZNF554, EBF2, ZNF335, SMAD1, ZNF425, TFEC, FOXN2, SOX5, NR0B1, FOXM1, ZNF653, ZNF699, ZNF608, ZNF221, DACH2, SREBF2, HOXB5, TFAP2A, ZNF879, FOXL1, ZFP90, ZNF277, TGIF2LX, ZSCAN22, HNF1B, SMYD3, ZNF264, ZNF785, MXD1, NFIX, ZNF124, GRHL3, HOXD12, ZNF311, AHR, HSF5, SOX11, ZNF525, SMAD5, ZNF236, GCM1, SOX10, ZNF578, MTERF4, BAZ2A, ARHGAP35, NOTO, FOXI2, CDX1, FOXC1, ARNT2, PITX1, ZNF599, THAP6, ZNF76, NEUROD6, ZNF22, CEBPZ, RARB, PHF21A, HELT, THAP10, MBD2, ZNF3, ZBTB1, FOXA2, ZFX, CAMTA1, ZNF682, DMTF1, TOPORS, NR1I3, ZNF571, THRA, MBD3, FERD3L, TGIF1, PAX3, ZNF548, ZNF287, NFAT5, FOSL2, SKOR2, IKZF4, ZHX2, ZNF347, MAX, ZIC3, FOXI3, RELB, FOXP4, ZNF169, NR5A1, IRF1, ZFP62, LIN28B, ZNF836, KLF1, ZNF596, PRDM8, ZNF843, ZNF16, MTF2, REST, SNAI2, ZNF98, ZFP69B, ZNF766, IRF7, ZNF45, MEIS2, FOXO4, SIX2, ZNF644, MECP2, HIC2, ZNF207, SP140L, ZNF35, ZBTB7B, ZBTB35, ZFP57, FOXP1, ZNF395, LHX3, ZBTB38, ZSCAN5B, EGR1, ZBTB43, EN1, ZBTB49, ZNF66, ZNF441, ZNF382, ZNF470, LBX2, ETV3L, GLI2, AKNA, SIX4, MYCN, ZNF140, CXXC4, RARG, ZNF668, ZNF875, ZNF646, ZNF454, LCOR, SOX9, ZNF683, HOXC6, CGGBP1, OLIG2, FEZF2, ZNF324, ZNF417, RHOXF2, ZBTB26, ZNF75D, KLF3, ZNF334, DPF1, TSHZ2, AKAP8, HIVEP3, AKAP8L, TBPL1, TBX4, NEUROD4, YBX1, PRDM14, GATA6, DLX6, DOT1L, HOXD10, ZNF585A, RAX2, PRDM6, ZNF696, SOX6, GLI4, HSFY2, ZNF585B, MEIS3, ZNF564, EBF1, ZNF784, SRCAP, YY2, PRDM13, ZNF658, ATF6, JDP2, HES7, ZNF768, LIN54, MBD6, RBSN, DEAF1, GLYR1, ZNF181, ZNF618, ZBTB20, HHEX, BHLHE23, ZNF619, RAG1, SP9, ZSCAN23, ZNF385C, TEF, ZNF613, TBX10, VAX1, ZNF217, ZNF496, ZNF117, HES6, PRDM9, ZNF625, STAT5A, ZFY, HOXC4, ZNF778, ISX, HOXA9, PREB, MLX, ZNF160, ZNF250, NR6A1, MEOX2, ZNF684, MYOD1, GLMP, ZNF346, TBX18, PRDM15, ZNF180, ZNF672, ZNF503, THRB, ZNF41, RUNX1, ZNF823, ZNF880, ZNF83, THAP2, ZNF805, ZNF492, RFX7, HOXB2, ZNF486, NFATC4, TWIST2, ZNF546, POU3F3, ZNF485, HOXA6, TAL2, FOXR1, ZNF430, PHF20, ZNF595, ZNF18, ZNF469, LMX1A, POU3F2, NCOA3, ZNF614, JUND, ZNF85, ZNF615, FIZ1, SOX1, ZNF708, DDIT3, SGSM2, ZFP42, ETS2, ZSCAN16, ARX, ZNF667, FEV, ZNF726, IRF3, ZXDB, ZNF623, USF1, ZNF320, PRDM12, ZFPM2, ZNF845, ZNF235, TFAP2D, POU5F2, E4F1, TBX3, ZNF366, IRF6, TCFL5, LHX4, ZNF878, PURB, FOXD4L6, ZNF14, ZNF777, CEBPA, TBX15, ZNF749, ZBTB11, ZNF549, ZNF506, ZNF367, ZBED4, ZNF436, FOSL1, MTERF3, ZNF114, TFCP2L1, STAT1, POU4F1, TIGD3, BARX2, OLIG1, TRAFD1, SCMH1, ZNF280D, ZNF81, INSM2, DMRTA2, ZNF705A, MYT1, ZNF415, ZNF589, NCOA1, MESP1, MYF5, ZNF701, PRDM10, ZNF782, FOXB2, FOXJ3, RFX4, HDX, HMBOX1, SLC2A4RG, TRERF1, IRF5, TERF1, ZSCAN18, PTF1A, MYRF, KMT2B, E2F5, NEUROG1, ATF2, THAP3, ZNF365, OTX1, HOXB1, TFDP2, IRX6, PRR12, ZC3H8, BCL11B, ZNF649, TWIST1, ZNF671, TBX22, ZNF654, GPBP1, PBX4, ZNF461, BATF2, RFX5, NFIA, ZBTB25, ZNF567, CREB5, CREB3, ZNF226, HEY2, FOXD1, PHF1, RELA, HOXC12, HOXB13, PKNOX1, ZNF697, DPF3, ZNF592, ZNF569, E2F8, ZNF24, HOXB8, SMAD9, FOXN4, RFX6, TBPL2, ZNF184, ZNF34, ANHX, FOXH1, ARID5A, ZNF274, DLX2, BSX, ZNF724, ZNF502, LBX1, DUX4, PCGF2, ZNF223, ZNF550, OVOL2, TIGD6, ZNF462, SALL2, ZNF813, ZNF704, ZNF484, SP8, SPI1, HAND1, ZNF474, OLIG3, EBF4, CENPB, ZBED5, PA2G4, EGR4, ZNF600, IKZF1, ZNF709, ELF1, TBX19, ZNF763, ZNF385A, ZNF157, ZNF891, MYPOP, GSX2, SOX13, ZNF90, ZNF285, DLX5, ESR1, ZSCAN5A, FOXD4L4, ZNF852, HSFX2, SKIL, ZSCAN1, GATA2, TET3, LEF1, CSRNP2, CBX2, FOXO1, CPEB1, SALL3, EGR2, MAFK, ZNF324B, BBX, ZNF100, JUNB, EGR3, BCL6B, ZNF280B, MYOG, CEBPE, ZNF44, POU1F1, ZNF71, ZNF200, GMEB2, AIRE, ZNF540, FBXL19, ZNF480, IRX2, ZNF850, ZNF727, FOXO6, HES5, ZNF675, STAT6, TFCP2, DLX4, ZNF397, BACH2, ZNF10, SNAI3, ZNF607, ZNF628, ZNF254, ZNF630, ZNF225, ZNF526, FOXO3, RHOXF2B, FOXD4L5, ZNF148, ZNF609, ZNF253, TCF7, ZNF429, ZNF317, ARGFX, VEZF1, POU2F1, ZNF705G, MKX, ZNF598, ZXDA, REPIN1, GPBP1L1, TFAP2E, ZNF587B, CHAMP1, MBD4, ZNF32, LHX9, ZBTB40, BHLHE40, KDM2A, SOX12, ZNF770, REXO4, LTF, GATAD2B, ZBTB37, SATB2, RUNX3, ZNF275, SOX3, DPRX, PAX7, KLF14, GSC2, CEBPD, ZNF276, EN2, OSR2, RBPJL, ZNF750, ZNF165, HEY1, NR3C2, ZNF518A, TBP, ZNF408, SIM1, CREB3L4, DBP, ZNF551, ZNF853, ZNF77, ZNF563, ZBTB41, SP1, THAP12, GTF3A, NFIB, ZNF716, ZNF570, ZNF75A, RFX3, GRHL2, ZNF17, ZNF280C, E2F6, ZNF233, TIGD5, TFE3, ZBTB18, IRX3, TP73, XBP1, ZNF681, MTERF1, KLF15, TFEB, ZNF385D, TIGD2, NR2E1, OVOL1, ZNF641, ZNF648, CARF, YBX2, ETV3, THAP5, CREBZF, CBLL2, SCX, ZNF404, IKZF5, ZNF440, ZNF582, ZNF562, ZNF575, ZNF281, RFX1, ZNF202, ZNF687, ARID3B, ASCL3, HOXC8, IRX5, XPA, PBX3, NR4A3, ZBTB33, ZNF74, CENPA, TRPS1, HOXD13, RXRB, DZIP1, ZNF296, ZNF517, ZNF707, DRAP1, NRL, ZNF337, SIX3, ZNF574, ZNF230, IRF9, ETV4, SEBOX, ZNF524, HMX2, BPTF, ZNF350, ZNF8, CIC, ZNF581, MYRFL, HIF3A, ZNF775, ZNF432, TLX3, ZNF134, ZNF292, ZNF483, DR1, EBF3, TFAP4, HINFP, ZBTB42, E2F7, EMX2, ZNF174, ZFP3, HSF2, ZNF705D, FOXL2, CAMTA2, ZNF141, ZNF527, ERG, GATA3, L3MBTL4, ZNF816, ZNF560, ZBTB7C, PLAG1, GATAD2A, MAZ, SRF, ZBED11, ESRRA, EMX1, ZNF451, POU3F4, SOX15, ZNF586, ZNF354C, GABPA, ZNF57, ZNF362, ZNF133, CREBL2, HIF1A, TFAP2B, SRY, ZNF691, NFYA, RLF, ERF, NPAS4, ZFP28, MECOM, SOX14, ZIC4, PAX1, ZNF384, SOX8, ZNF844, SCML4, UNCX, TFDP1, BARX1, PLSCR1, ZEB2, TBXT, MYT1L, ISL1, CUX2, POU4F2, PROX1, WT1, ZNF718, ZFP41, FOXE1, NCOA2, NEUROD2, NR2F6, TERB1, MYBL1, HOMEZ, ZNF391, KLF5, ELF3, PCGF6, VENTX, LIN28A, ST18, FOXC2, DNTTIP1, ZNF678, LHX5, SP100, ZFP37, ZNF488, ZNF316, KMT2A, MXI1, SON, PAX8, DMBX1, JUN, HOXD11, HSF1, ZNF772, ZNF808, ELK4, PRRX2, ZNF792, ZNF510, HOXC10, TMF1, CDC5L, ZNF883, ZNF142, FOXN3, ZNF512B, GATA5, ZNF610, ZNF711, ZSCAN29, MAFG, SOX7, LMX1B, IRF8, TLX1, POGK, NR1D2, ZNF284, STAT2, TET2, BNC2, NAIF1, ZNF331, NFKB1, ZNF639, DNMT1, CREB3L2, DRGX, RUNX2, ZNF626, TEAD2, ZNF92, FOXK1, OTP, ZNF319, SP6, CREM, THAP7, ZSCAN2, ZBTB14, FOXD3, ZNF783, ZNF439, LYL1, KDM5B, ZNF528, BATF, TIGD1, HOXB9, TCF23, ZNF322, ZBTB4, ZGPAT, MSX2, SPZ1, FOXA3, PPARA, AR, SP4, ZXDC, ZNF827, ZNF676, DACH1, PATZ1, ZHX3, PROX2, DBX2, HOXC13, ZNF460, NFATC1, ZFP2, ZBTB22, FOSB, TBX21, MAF, NR1H4, ZNF80, SPDEF, ZNF286A, HNF1A, ZNF830, NFX1, RREB1, BCL6, TBR1, ZNF26, NPAS2, ESR2, ARID5B, AEBP2, TCF15, ZNF473, ZNF829, ZNF583, ZNF703, GLIS3, ZNF706, FOXF1, POU2AF1, ZNF175, NR5A2, KLF10, VAX2, MYSM1, ZIC1, JAZF1, GSC, ZNF445, ZNF326, ZBTB39, ZNF229, INSM1, ZNF446, ZNF19, ZNF394, ZNF500, ZFHX3, KLF6, BARHL1, NFE2L2, PITX3, ZNF710, FLYWCH1, ZFHX2, POU3F1, ZNF568, ZNF329, GATA4, ZNF611, L3MBTL3, CPXCR1, CCDC17, ZNF282, ZNF695, ALX1, PRDM16, SIX6, ISL2, HOXC11, HOXD4, SP110, MYBL2, HMGA2, KLF7, NEUROD1, NR2E3, ZNF205, ZNF283, NFE2L1, ARNT, TPRX1, HOXA5, ALX4, ZBTB44, ZNF543, ZNF345, PURA, SOX18, LHX2, NR2F1, ATOH7, ZNF735, BNC1, SHOX, ZNF154, HMG20A, SETDB1, ATF7, BHLHA9, TBX20, RORA, KLF2, ZNF860, ATF6B, HNF4A, ZFP14, ZSCAN21, STAT5B, CTCFL, GFI1, CXXC5, E2F3, TBX1, ZNF20, ZFP91, KAT7, ZNF513, MSANTD1, TEAD1, NR1D1, ZNF99, ZNF219, ZNF557, HOXA2, MSGN1, ZNF737, NR3C1, ZNF662, NPAS3, BMAL2, ZBTB8B, ZFP64, DBX1, ZNF251, TP53, ZSCAN25, ZNF239, THAP11, NANOGNB, ZNF358, MAFB, ZNF224
